Paper: PMC3629138 (part 8 of 8)
Source: Rummagene, which extracts columns of genes from supplementary tables. Genes are given as human symbols even where the study used another organism, and not in the table's order.

Column: pone.0061975.s008.xlsx-ASE_T3-Ensembl
Caption: lists of genes that undergo AS comprised 13–19% of the expressed transcripts (Table 1, **Table S7**)  Alternative Splicing Events. (XLSX)  Click here for additional data file
Genes (1117): ABCA6, ABCC3, ABCC5, ABCC9, ABCD1, ABCE1, ABCF2, ABHD2, ABI2, ABITRAM, ABL2, ABLIM1, ABR, ABTB2, ACAP3, ACD, ACE, ACOT11, ACOT7, ACSL1, ACVR1B, ADAM12, ADAM19, ADAMTSL4, ADAT2, ADCK1, ADCY1, ADCY7, ADGRB1, ADGRG2, ADM2, ADORA2B, AFAP1L2, AFF2, AGA, AGGF1, AHCYL2, AHNAK, AIG1, AKAP10, AKAP13, ALDH18A1, ALG1, ALG3, ALOX15, ALOX15B, ALOX5, AMPD2, ANGEL1, ANKH, ANKRD46, ANKS6, ANO6, ANOS1, AOAH, AP1S1, AP2A2, AP4S1, APBB2, APOL2, APP, AQP9, ARHGAP18, ARHGAP27, ARHGAP5, ARHGAP9, ARHGEF1, ARHGEF11, ARHGEF40, ARHGEF7, ARID1A, ARID1B, ARID3B, ARIH2, ARL4A, ARL5A, ARV1, AS3MT, ASAH1, ASB13, ASF1B, ASNS, ASPH, ASTN2, ATF6, ATM, ATP13A1, ATP2A3, ATP6AP1, ATP6V0A1, ATP6V0A4, ATP6V0B, ATP6V0E2, ATP8B4, ATRX, B2M, B3GLCT, B4GALT2, B9D2, BAALC, BAG1, BAIAP2, BANF1, BASP1, BCAS3, BCL2L14, BID, BIN1, BIRC2, BLTP2, BMP2, BMP6, BOD1L1, BPIFA2, BRI3BP, BRIP1, BRPF1, BTBD9, BTK, BTRC, BUB1, C1S, C1orf162, C1orf198, CACFD1, CACNA1D, CACNB3, CALHM2, CAMK1, CAMK1G, CAMK2G, CAMKK1, CAMSAP1, CAMTA1, CAPN7, CASS4, CAST, CATSPERD, CBLL1, CC2D1A, CC2D1B, CCDC170, CCDC184, CCDC47, CCDC9B, CCL2, CCNE1, CCNF, CCNG2, CCNL2, CCT4, CD1A, CD1E, CD200, CD209, CD36, CD48, CD74, CD82, CDC20, CDC45, CDCA8, CDH23, CDIPT, CDK12, CDK13, CDK16, CDK2AP1, CDKN2B, CDKN3, CDS1, CEBPA, CELF4, CELSR1, CEMIP, CEP250, CERK, CES4A, CFB, CFI, CGNL1, CHI3L1, CHMP2A, CHRNA7, CIITA, CKAP4, CLASP2, CLEC10A, CLEC16A, CLEC4A, CLEC7A, CLN3, CLN6, CLN8, CLPTM1L, CLTC, CMKLR1, CMTM1, CMTM4, CNIH4, CNNM3, CNP, COG7, COL16A1, COL19A1, COL21A1, COL2A1, COL5A3, COL6A6, COLEC12, COMT, COPG2, COQ10A, COQ10B, COQ7, COQ8B, COTL1, CPEB1, CPLANE1, CPNE3, CPNE8, CPPED1, CPVL, CREB5, CREBBP, CREBL2, CRIM1, CSDE1, CSF1, CSF1R, CSRP1, CST2, CST3, CTBP1, CTBP2, CTDNEP1, CTDSP1, CTH, CTLA4, CTNS, CTSA, CTSW, CUX1, CWC27, CXCL11, CXXC5, CYB5B, CYB5R1, CYP2S1, CYP4F8, CYREN, CYRIA, CYSLTR1, DAGLA, DBF4, DBNL, DCAF1, DCLRE1C, DCTN1, DDX24, DDX31, DDX3X, DDX3Y, DDX46, DEF6, DENND1C, DENND4B, DEPDC1B, DEXI, DGKA, DGKH, DGKZ, DHX58, DIAPH1, DIAPH2, DIP2C, DISC1, DLGAP4, DNAAF1, DNAH7, DNAJA1, DNAJC11, DNAJC15, DNMT1, DNPH1, DOCK1, DOCK10, DOCK2, DOCK3, DOCK5, DOCK8, DOP1A, DPP9, DRAM1, DRAXIN, DRC10, DRC9, DSC2, DTL, DUOX1, DUS1L, DUSP7, DXO, DYNC2I1, DYNLT3, DYRK2, E2F3, EDC4, EDIL3, EEF2K, EEIG1, EEIG2, EFHD2, EFNB1, EGR2, EIF2AK2, EIF2AK4, EIF2S3, EIF3A, EIF3L, EIF4EBP2, EIF4G2, EIF4G3, EMB, ENTREP1, EP400, EPG5, EPHA6, EPN2, ERAP2, ERC1, ERCC2, ERCC6L2, ERGIC3, ERICH5, ERLEC1, ERO1A, ESYT1, ETFB, ETV5, EVI2A, EXO5, EXT1, F13A1, F5, FAF1, FAIM2, FAM114A2, FAM216A, FAM3C, FAM78A, FARP1, FAS, FAXDC2, FBN2, FBP1, FBRS, FBXO41, FBXW8, FCAMR, FCER2, FCHO1, FGD4, FGD5, FGFR1, FGL2, FGR, FHIP1B, FHL1, FHOD1, FIS1, FKBP1A, FLT1, FN1, FNBP1, FNTA, FOCAD, FOXQ1, FRMD4A, FRMD4B, FRMPD2, FTSJ1, FURIN, FXYD5, FYN, FZD6, GALNT1, GALNT11, GALNT18, GALNT7, GARNL3, GAS2L3, GAS7, GASK1B, GATAD2A, GATB, GATM, GBP5, GCGR, GCNT4, GDPD5, GFM1, GFRA2, GHDC, GIT1, GIT2, GJB2, GLOD4, GLYATL1, GNAI2, GNAQ, GNAS, GNG7, GNL3, GNPDA1, GOLGA8K, GOLM2, GOT1, GP1BA, GPAA1, GPAT2, GPR155, GPRIN3, GRAMD1A, GRAMD2B, GRB10, GSDMA, GSE1, GSN, GSTP1, GTF2IRD1, GTF3C2, GUCA2B, GUCY1B1, GZF1, GZMH, H1-1, H1-10, HACD3, HADH, HADHB, HAGHL, HAL, HAUS8, HCLS1, HDAC2, HDAC3, HDAC5, HEATR5B, HELLS, HELZ2, HERC1, HERC2, HERC5, HIP1, HIVEP3, HLA-DMA, HLA-DMB, HLA-DPA1, HMBOX1, HMGA1, HNMT, HNRNPDL, HNRNPF, HOMER2, HORMAD1, HPS1, HPS4, HROB, HSD3B7, HSPA8, HSPG2, HTT, HYCC1, IARS1, ICA1, ICOSLG, IDUA, IER5L, IFI27, IFIT2, IFNGR2, IKZF1, IL12A, IL16, IL18BP, IL1RAP, IL1RN, IL21R, IL22RA2, IL24, IL27RA, IL34, IL4I1, ILF2, IMPACT, INPP5D, INTS3, INTS4, IQSEC3, IRF1, IRF4, IRF8, ISOC2, ISYNA1, ITGA2B, ITGAE, ITGAM, ITGB2, ITGB5, ITPR3, ITSN1, IVD, JAML, JCAD, JUP, KANK1, KAT2A, KAT8, KCTD2, KDM2A, KDM5D, KIAA0513, KIAA0825, KIAA0930, KIF13A, KIF16B, KIF17, KIF19, KIF5C, KIFC2, KLHL26, KLHL34, KNTC1, KRTCAP2, L3MBTL4, LAD1, LAMB1, LAMC2, LAMTOR5, LATS2, LAX1, LBP, LETM1, LFNG, LGR4, LIMK1, LIPA, LIPG, LMCD1, LMNA, LONP2, LONRF1, LONRF2, LONRF3, LOXL3, LPP, LRMDA, LRP1, LRP10, LRRC37A, LRRC8A, LRRK2, LST1, M6PR, MAEA, MAGED1, MAML1, MAN1B1, MAN2B2, MAP1A, MAP3K13, MAP3K20, MAP4, MAP4K1, MAP7D3, MAPKBP1, MARCHF2, MARCO, MARVELD1, MAST3, MAST4, MATK, MAU2, MBD5, MBNL3, MCM2, MCUR1, MDN1, MED14, MEF2C, MEGF8, MEP1A, METTL22, MEX3B, MFF, MFNG, MGAT4A, MICAL1, MKI67, MKNK1, MLKL, MMP1, MMP14, MMP8, MMS22L, MNT, MORN2, MOSPD2, MPC2, MPO, MPPE1, MRC2, MRPL19, MRPL3, MRPS14, MRPS9, MS4A5, MS4A6A, MTAP, MTCL2, MTFMT, MTO1, MTOR, MTREX, MTRF1, MUC4, MVP, MX1, MXD4, MYCBP, MYL6B, MYLIP, MYLK2, MYO1F, MYO5A, MYO7A, MYO9A, MYO9B, MYOM2, N4BP2L1, NADK, NAIP, NAPEPLD, NAV1, NBEA, NCAPD2, NCKAP1, NCOA5, NCOA7, NCOR2, NDC1, NDRG2, NDUFS8, NDUFV1, NEK1, NEO1, NFATC3, NFE2L3, NHS, NIBAN2, NISCH, NKG7, NLRC4, NLRP2, NME4, NNT, NOA1, NOCT, NOS2, NOTCH1, NPHP4, NPIPB15, NPIPB9, NT5DC2, NUDT9, NUF2, NUP155, NUP188, NUP210, NUP93, OASL, OFD1, OPN3, OR2T34, ORC5, OSBPL1A, OSER1, OXER1, P2RX1, P2RY6, PA2G4, PACS2, PALD1, PARP14, PCED1B, PCLAF, PCSK5, PCSK7, PCYOX1L, PDE4A, PDE4D, PDE4DIP, PDGFC, PDK1, PDP2, PDPN, PDXK, PER2, PER3, PERP, PFAS, PFKFB2, PGA4, PGS1, PHB2, PHC2, PHF12, PHF14, PHF20, PHKA1, PHLPP1, PHOSPHO1, PHTF1, PIGG, PIGK, PIGN, PIGP, PIGT, PIK3CD, PIP4K2A, PISD, PLA2R1, PLBD2, PLCB2, PLCB3, PLCG1, PLCG2, PLCH2, PLD3, PLEC, PLEKHG2, PLIN2, PLOD1, PLOD2, PLOD3, PLRG1, PLXDC2, PM20D1, PMAIP1, PMEPA1, PMVK, PNKD, PNPLA6, PNPLA7, POLD1, POLE, POLE2, POLR1A, POLR2A, POLR2B, POLR2M, POLR3A, POP1, POP4, POTEJ, PPARGC1B, PPIP5K1, PPIP5K2, PPM1M, PPP2R2B, PPP2R5A, PPP2R5E, PPP3CA, PRADC1, PRAM1, PRKAR2A, PRKCE, PRKCI, PRKDC, PRMT2, PRP4K, PRPF40B, PRPH, PRR14L, PRSS23, PSMC2, PSME3IP1, PTGFRN, PTGS1, PTGS2, PTHLH, PTP4A2, PTPN1, PTPN18, PTPN6, PXN, PYGB, QPRT, QTRT1, RAB11FIP4, RAB29, RAB2B, RACGAP1, RAN, RAP1GAP, RASA3, RASSF2, RAVER2, RB1CC1, RBL1, RBM28, RBMS1, RBPJ, RCHY1, RCN1, RDH13, RELL2, REX1BD, RGS14, RGS3, RHOT2, RHOU, RHPN1, RIF1, RIMS2, RIPOR2, RMC1, RMND1, RNF141, RNF166, RNF20, RNFT2, ROGDI, RORB, RPL24, RPL35A, RPS13, RPS23, RPS6KA3, RPS6KC1, RRP9, RSU1, RTKN, RUNX1, RYR2, S100A5, S100A9, SAR1B, SCAND1, SCART1, SCN9A, SCP2, SCYL1, SDSL, SEPTIN11, SEPTIN9, SERINC2, SERPINB6, SERPINH1, SESN1, SETBP1, SETX, SF3B6, SFMBT1, SFXN3, SGK1, SGTA, SH2B2, SH2B3, SH3PXD2A, SH3TC1, SHISA5, SHISAL1, SHQ1, SIDT2, SIGLEC10, SIGLEC7, SIK3, SIRPB2, SKAP2, SKI, SLAIN2, SLAMF1, SLAMF8, SLAMF9, SLC10A3, SLC11A2, SLC12A4, SLC12A6, SLC12A9, SLC15A2, SLC16A6, SLC18A2, SLC22A1, SLC22A11, SLC22A17, SLC22A5, SLC25A16, SLC25A37, SLC25A43, SLC26A11, SLC26A2, SLC26A6, SLC27A3, SLC29A3, SLC2A9, SLC31A1, SLC31A2, SLC36A4, SLC37A2, SLC38A12, SLC38A2, SLC39A10, SLC48A1, SLC4A8, SLC6A12, SLC7A7, SLC7A8, SLC9A9, SLCO2B1, SMARCA2, SMARCA4, SMC2, SMCHD1, SNAI3, SNED1, SNF8, SNRNP200, SNX10, SNX13, SNX30, SOCS2, SORT1, SP100, SPAG5, SPATA13, SPATA20, SPG11, SPHK1, SPOCD1, SPON2, SPPL2A, SRBD1, SREK1, SRPK2, SRRM1, SRSF11, SSBP3, SSBP4, SSH3, ST6GAL1, STAB1, STARD7, STARD9, STAT4, STEAP1, STK32C, SULF2, SUMF2, SUN3, SUV39H1, SYAP1, SYNE1, SYT17, SYTL3, TADA2B, TAF1D, TANC2, TAOK2, TAPBP, TARBP1, TAS1R3, TASOR, TATDN1, TBC1D14, TBC1D17, TBC1D22A, TBC1D24, TBL3, TBXAS1, TCEAL4, TCF12, TCF3, TCTN3, TERF2, TET3, TFPI, TGFBI, TGFBR2, TGFBRAP1, TGOLN2, THAP3, THBS1, THRA, THUMPD2, TLN2, TM6SF1, TM9SF1, TMC6, TMC8, TMEM125, TMEM127, TMEM134, TMEM164, TMEM170A, TMEM171, TMEM201, TMEM208, TMEM236, TMEM45B, TMEM53, TMIGD3, TMLHE, TMOD1, TMT1A, TNFRSF11A, TNFRSF9, TNIP2, TNRC18, TNRC6B, TNRC6C, TOB1, TOMM40, TOR1A, TOR1AIP1, TP53I11, TP53I3, TPRG1, TRADD, TRAF1, TRAPPC3, TRAPPC8, TREM2, TRERF1, TRIB2, TRIM32, TRIM36, TRIM66, TRIQK, TRMT44, TRPM2, TSLIG3A, TSLIG3C, TSPYL4, TSPYL5, TTC12, TTC13, TTC28, TTC7A, TTF1, TTLL3, TTN, TTR, TTYH2, TTYH3, TUBA4A, TYMS, TYSND1, UBA2, UBA6, UBASH3B, UBE2W, UBE4B, UBL7, UFD1, UGGT1, UNC79, USF2, USH2A, USP19, USP28, USP8, USP9X, UTRN, VARS1, VCAN, VIM, VPS13D, VPS4A, VPS51, VPS53, VWA8, WAPL, WARS1, WDPCP, WDR37, WDR77, WDR81, WDR91, WDTC1, WFS1, XIRP2, XKR3, XPNPEP2, XYLB, YBX3, YY1, ZBED4, ZBTB48, ZCCHC24, ZFAND2B, ZFP28, ZHX3, ZMYM3, ZNF106, ZNF185, ZNF277, ZNF438, ZNF451, ZNF462, ZNF506, ZNF543, ZNF74, ZNF777, ZSCAN29, ZSWIM8

Column: pone.0061975.s008.xlsx-ASE_T3-symbol
Caption: lists of genes that undergo AS comprised 13–19% of the expressed transcripts (Table 1, **Table S7**)  Alternative Splicing Events. (XLSX)  Click here for additional data file
Genes (1128): ABCA6, ABCC3, ABCC5, ABCC9, ABCD1, ABCE1, ABCF2, ABHD2, ABI2, ABITRAM, ABL2, ABLIM1, ABR, ABTB2, ACAP3, ACD, ACE, ACOT11, ACOT7, ACSL1, ACVR1B, ADAM12, ADAM19, ADAMTSL4, ADAT2, ADCK1, ADCY1, ADCY7, ADGRB1, ADGRG2, ADM2, ADORA2B, ADORA3, ADRA2B, AFAP1L2, AFF2, AGA, AGGF1, AHCYL2, AHNAK, AIG1, AKAP10, AKAP13, ALDH18A1, ALG1, ALG3, ALOX15, ALOX15B, ALOX5, AMPD2, ANGEL1, ANKH, ANKRD46, ANKS6, ANO6, ANOS1, AOAH, AP1S1, AP2A2, AP4S1, APBB2, APOL2, APP, AQP9, ARHGAP18, ARHGAP27, ARHGAP5, ARHGAP9, ARHGEF1, ARHGEF11, ARHGEF40, ARHGEF7, ARID1A, ARID1B, ARID3B, ARIH2, ARL4A, ARL5A, ARV1, AS3MT, ASAH1, ASB13, ASB3, ASF1B, ASNS, ASPH, ASTN2, ATF6, ATM, ATP13A1, ATP2A3, ATP6AP1, ATP6V0A1, ATP6V0A4, ATP6V0B, ATP6V0E2, ATP8B4, ATRX, B2M, B3GLCT, B4GALT2, B9D2, BAALC, BAG1, BAIAP2, BANF1, BASP1, BCAS3, BCL2L14, BID, BIN1, BIRC2, BLTP2, BMP2, BMP6, BOD1L1, BPIFA2, BRI3BP, BRIP1, BRPF1, BTBD9, BTK, BTRC, BUB1, C1S, C1orf162, C1orf198, CACFD1, CACNA1D, CACNB3, CALHM2, CAMK1, CAMK1G, CAMK2G, CAMKK1, CAMSAP1, CAMTA1, CAPN7, CASS4, CAST, CATSPERD, CBLL1, CC2D1A, CC2D1B, CCDC170, CCDC184, CCDC47, CCDC9B, CCL2, CCNE1, CCNF, CCNG2, CCNL2, CCT4, CD1A, CD1E, CD200, CD209, CD36, CD48, CD74, CD82, CDC20, CDC45, CDCA8, CDH23, CDIPT, CDK12, CDK13, CDK16, CDK2AP1, CDKN2B, CDKN3, CDS1, CEBPA, CELF4, CELSR1, CEMIP, CEP250, CERK, CES4A, CFB, CFI, CGNL1, CHI3L1, CHMP2A, CHN2, CHRNA7, CIITA, CISD3, CKAP4, CLASP2, CLEC10A, CLEC16A, CLEC19A, CLEC4A, CLEC7A, CLN3, CLN6, CLN8, CLPTM1L, CLTC, CMKLR1, CMTM1, CMTM4, CNIH4, CNNM3, CNP, COG7, COL16A1, COL19A1, COL21A1, COL2A1, COL5A3, COL6A6, COLEC12, COMT, COPG2, COQ10A, COQ10B, COQ7, COQ8B, COTL1, CPEB1, CPLANE1, CPNE3, CPNE8, CPPED1, CPVL, CREB5, CREBBP, CREBL2, CRIM1, CSDE1, CSF1, CSF1R, CSRP1, CST2, CST3, CTBP1, CTBP2, CTDNEP1, CTDSP1, CTH, CTLA4, CTNS, CTSA, CTSW, CUX1, CWC27, CXCL11, CXXC5, CYB5B, CYB5R1, CYP2S1, CYP4F8, CYREN, CYRIA, CYSLTR1, DAGLA, DBF4, DBNL, DCAF1, DCLRE1C, DCTN1, DDX24, DDX31, DDX3X, DDX3Y, DDX46, DEF6, DENND1C, DENND4B, DEPDC1B, DEXI, DGKA, DGKH, DGKZ, DHRS11, DHX58, DIAPH1, DIAPH2, DIP2C, DISC1, DLGAP4, DNAAF1, DNAH7, DNAJA1, DNAJC11, DNAJC15, DNMT1, DNPH1, DOCK1, DOCK10, DOCK2, DOCK3, DOCK5, DOCK8, DOP1A, DPP9, DRAM1, DRAXIN, DRC10, DRC9, DSC2, DTL, DUOX1, DUS1L, DUSP7, DXO, DYNC2I1, DYNLT3, DYRK2, E2F3, EDC4, EDIL3, EEF2K, EEIG1, EEIG2, EFHD2, EFNB1, EGR2, EIF2AK2, EIF2AK4, EIF2S3, EIF3A, EIF3L, EIF4EBP2, EIF4G2, EIF4G3, EMB, ENTREP1, EP400, EPG5, EPHA6, EPN2, ERAP2, ERC1, ERCC2, ERCC6L2, ERGIC3, ERICH5, ERLEC1, ERO1A, ESYT1, ETFB, ETV5, EVI2A, EXO5, EXT1, F13A1, F5, FAF1, FAIM2, FAM114A2, FAM216A, FAM3C, FAM78A, FARP1, FAS, FAXDC2, FBN2, FBP1, FBRS, FBXO41, FBXW8, FCAMR, FCER2, FCHO1, FDX2, FGD4, FGD5, FGFR1, FGL2, FGR, FHIP1B, FHL1, FHOD1, FIS1, FKBP1A, FLT1, FN1, FNBP1, FNTA, FOCAD, FOXQ1, FRMD4A, FRMD4B, FRMPD2, FTSJ1, FURIN, FXYD5, FYN, FZD6, GALNT1, GALNT11, GALNT18, GALNT7, GARNL3, GAS2L3, GAS7, GASK1B, GATAD2A, GATB, GATM, GBP5, GCGR, GCNT4, GDPD5, GFM1, GFRA2, GGTLC3, GHDC, GIT1, GIT2, GJB2, GLOD4, GLYATL1, GNAI2, GNAQ, GNAS, GNG7, GNL3, GNPDA1, GOLM2, GOT1, GP1BA, GPAA1, GPAT2, GPR155, GPRIN3, GRAMD1A, GRAMD2B, GRB10, GSDMA, GSE1, GSN, GSTP1, GTF2I, GTF2IRD1, GTF3C2, GUCA2B, GUCY1B1, GZF1, GZMH, H1-1, H1-10, HACD3, HADH, HADHB, HAGHL, HAL, HAUS8, HCLS1, HDAC2, HDAC3, HDAC5, HEATR5B, HELLS, HERC1, HERC2, HERC5, HIP1, HIVEP3, HLA-DMA, HLA-DMB, HLA-DPA1, HMBOX1, HMGA1, HNMT, HNRNPDL, HNRNPF, HOMER2, HORMAD1, HPS1, HPS4, HROB, HSD3B7, HSPA8, HSPG2, HTT, HYCC1, IARS1, ICA1, ICOSLG, IDUA, IER5L, IFI27, IFIT2, IFNGR2, IKZF1, IL12A, IL16, IL18BP, IL1RAP, IL1RN, IL21R, IL22RA2, IL24, IL27RA, IL34, IL4I1, ILF2, IMPACT, INPP5D, INTS3, INTS4, IQSEC3, IRF1, IRF4, IRF8, ISOC2, ISYNA1, ITGA2B, ITGAE, ITGAM, ITGB2, ITGB5, ITPR3, ITSN1, IVD, JAML, JCAD, JUP, KANK1, KAT2A, KAT8, KCTD2, KDM2A, KDM5D, KIAA0513, KIAA0825, KIAA0930, KIF13A, KIF16B, KIF17, KIF19, KIF5C, KIFC2, KLHL26, KLHL34, KNTC1, KRTCAP2, L3MBTL4, LAD1, LAMB1, LAMC2, LAMTOR5, LATS2, LAX1, LBP, LETM1, LFNG, LGR4, LIMK1, LIPA, LIPG, LMCD1, LMNA, LONP2, LONRF1, LONRF2, LONRF3, LOXL3, LPP, LRMDA, LRP1, LRP10, LRRC37A, LRRC8A, LRRK2, LST1, M6PR, MAEA, MAGED1, MAML1, MAN1B1, MAN2B2, MAP1A, MAP3K13, MAP4, MAP4K1, MAP7D3, MAPKBP1, MARCHF2, MARCO, MARVELD1, MAST3, MAST4, MATK, MAU2, MBD5, MBNL3, MCM2, MCUR1, MDN1, MED14, MEF2C, MEGF8, MEP1A, METTL22, MEX3B, MFF, MFNG, MGAT4A, MICAL1, MKI67, MKNK1, MLKL, MMP1, MMP14, MMP8, MMS22L, MNT, MORN2, MOSPD2, MPC2, MPO, MPPE1, MRC1, MRC2, MRPL19, MRPL3, MRPS14, MRPS9, MS4A5, MS4A6A, MTAP, MTCL2, MTFMT, MTO1, MTOR, MTREX, MTRF1, MUC4, MVP, MX1, MXD4, MYCBP, MYL6B, MYLIP, MYLK2, MYO1F, MYO5A, MYO7A, MYO9A, MYO9B, MYOM2, N4BP2L1, NADK, NAIP, NAPEPLD, NAV1, NBEA, NCAPD2, NCKAP1, NCOA4, NCOA5, NCOA7, NCOR2, NDC1, NDRG2, NDUFS8, NDUFV1, NEK1, NEO1, NFATC3, NFE2L3, NHS, NIBAN2, NISCH, NKG7, NLRC4, NLRP2, NME4, NNT, NOA1, NOCT, NOS2, NOTCH1, NPHP4, NPIPB15, NT5DC2, NUDT9, NUF2, NUP155, NUP188, NUP210, NUP93, OASL, OFD1, OPN3, OR2T34, ORC5, OSBPL1A, OSER1, OTUD7B, OXER1, P2RX1, P2RY6, PA2G4, PACS2, PALD1, PARP14, PCED1B, PCLAF, PCSK5, PCSK7, PCYOX1L, PDE4A, PDE4D, PDE4DIP, PDGFC, PDK1, PDP2, PDPN, PDXK, PER2, PER3, PERP, PFAS, PFKFB2, PGA4, PGS1, PHB2, PHC2, PHF12, PHF14, PHF20, PHKA1, PHLPP1, PHOSPHO1, PHTF1, PIGG, PIGK, PIGN, PIGP, PIGT, PIK3CD, PIK3R6, PIP4K2A, PISD, PLA2R1, PLBD2, PLCB2, PLCB3, PLCG1, PLCG2, PLCH2, PLD3, PLEC, PLEKHG2, PLIN2, PLOD1, PLOD2, PLOD3, PLRG1, PLXDC2, PM20D1, PMAIP1, PMEPA1, PMVK, PNKD, PNPLA6, PNPLA7, POLD1, POLE, POLE2, POLR1A, POLR2A, POLR2B, POLR3A, POP1, POP4, POTEJ, PPARGC1B, PPIP5K1, PPIP5K2, PPM1M, PPP2R2B, PPP2R5A, PPP2R5E, PPP3CA, PRADC1, PRAM1, PRKAR2A, PRKCE, PRKCI, PRKDC, PRMT2, PRP4K, PRPF40B, PRPH, PRR14L, PRSS23, PSMC2, PSME3IP1, PTGFRN, PTGS1, PTGS2, PTHLH, PTP4A2, PTPN1, PTPN18, PTPN6, PXN, PYGB, QPRT, QTRT1, RAB11FIP4, RAB29, RAB2B, RACGAP1, RAN, RAP1GAP, RASA3, RASSF2, RAVER2, RB1CC1, RBL1, RBM28, RBMS1, RBPJ, RCHY1, RCN1, RDH13, RELL2, REX1BD, RGS14, RGS3, RHOT2, RHOU, RHPN1, RIF1, RIMS2, RIPOR2, RMC1, RMND1, RNF141, RNF166, RNF20, RNFT2, ROGDI, RORB, RPL24, RPL35A, RPS13, RPS23, RPS6KA3, RPS6KC1, RRP9, RSU1, RTKN, RUNX1, RYR2, S100A5, S100A9, S1PR2, SAR1B, SCAND1, SCN9A, SCP2, SCYL1, SDSL, SEPTIN11, SEPTIN9, SERINC2, SERPINB6, SERPINH1, SESN1, SETBP1, SETX, SFMBT1, SFXN3, SGK1, SGTA, SH2B2, SH2B3, SH3PXD2A, SH3TC1, SHISA5, SHISAL1, SHQ1, SIDT2, SIGLEC10, SIGLEC5, SIGLEC7, SIK3, SIRPB2, SKAP2, SKI, SLAIN2, SLAMF1, SLAMF8, SLAMF9, SLC10A3, SLC11A2, SLC12A4, SLC12A6, SLC12A9, SLC15A2, SLC16A6, SLC18A2, SLC22A1, SLC22A11, SLC22A17, SLC22A5, SLC25A16, SLC25A37, SLC25A43, SLC26A11, SLC26A2, SLC26A6, SLC27A3, SLC29A3, SLC2A9, SLC31A1, SLC31A2, SLC36A4, SLC37A2, SLC38A12, SLC38A2, SLC39A10, SLC48A1, SLC4A8, SLC6A12, SLC7A7, SLC7A8, SLC9A9, SLCO2B1, SMARCA2, SMARCA4, SMC2, SMCHD1, SNAI3, SNED1, SNF8, SNRNP200, SNX10, SNX13, SNX29, SNX30, SOCS2, SORT1, SP100, SPAG5, SPATA13, SPATA20, SPG11, SPHK1, SPOCD1, SPON2, SPPL2A, SRBD1, SREK1, SRPK2, SRRM1, SRSF11, SSBP3, SSBP4, SSH3, ST6GAL1, STAB1, STARD7, STARD9, STAT4, STEAP1, STK32C, SULF2, SUMF2, SUN3, SUV39H1, SYAP1, SYNE1, SYT17, SYTL3, TADA2B, TAF1D, TANC2, TAOK2, TAPBP, TARBP1, TAS1R3, TASOR, TATDN1, TBC1D14, TBC1D17, TBC1D22A, TBC1D24, TBC1D3C, TBL3, TBXAS1, TCEAL4, TCEAL6, TCF12, TCF3, TCTN3, TERF2, TET3, TFPI, TGFBI, TGFBR2, TGFBRAP1, TGOLN2, THAP3, THBS1, THRA, THUMPD2, TLN2, TM6SF1, TM9SF1, TMC6, TMC8, TMEM125, TMEM127, TMEM134, TMEM164, TMEM170A, TMEM171, TMEM201, TMEM208, TMEM236, TMEM45B, TMEM53, TMLHE, TMOD1, TMT1A, TNFRSF11A, TNFRSF9, TNIP2, TNRC18, TNRC6B, TNRC6C, TOB1, TOMM40, TOR1A, TOR1AIP1, TP53I11, TP53I3, TPRG1, TRADD, TRAF1, TRAPPC3, TRAPPC8, TREM2, TRERF1, TRIB2, TRIM32, TRIM36, TRIM66, TRIQK, TRMT44, TRPM2, TSLIG3A, TSLIG3C, TSPYL4, TSPYL5, TTC12, TTC13, TTC28, TTC7A, TTF1, TTLL3, TTN, TTR, TTYH2, TTYH3, TUBA4A, TYMS, TYSND1, UBA2, UBA6, UBASH3B, UBE2W, UBE4B, UBL7, UFD1, UGGT1, UHRF1, UNC79, USF2, USH2A, USP19, USP28, USP8, USP9X, UTRN, VARS1, VCAN, VIM, VPS13D, VPS4A, VPS53, VWA8, WAPL, WARS1, WDPCP, WDR37, WDR77, WDR81, WDR91, WDTC1, WFS1, XIRP2, XKR3, XPNPEP2, XYLB, YBX3, YY1, ZBED4, ZBTB48, ZCCHC24, ZFAND2B, ZFP28, ZHX3, ZMYM3, ZNF106, ZNF185, ZNF277, ZNF438, ZNF451, ZNF462, ZNF506, ZNF543, ZNF74, ZNF777, ZSCAN29, ZSWIM8

Column: pone.0061975.s007.xls-DEG_SFs-GENE
Caption: expressed SFs respectively 47, 39 and 18 were regulated at T1, T2 and T3 (**Table S6**)  Differentially Expressed Splicing Factors. (XLS)  Click here for additional data file
Genes (71): CCNA1, CD2BP2, CDC40, CFAP20, CPSF1, CPSF4, DHX35, DHX8, DNAJC6, ELAVL2, ERCC3, ESS2, EXOSC2, EXOSC5, FIP1L1, GTF2I, H2AC18, HMGB3, HNRNPUL1, HSPA8, IFT46, IK, IMP3, INTS3, KIF16B, KPNA2, LPAR1, LSM1, LSM2, LSM4, MEX3B, MOV10, MSI2, NUDT21, PABPC4, PARP1, PIAS1, POLR2B, PPIE, PPIH, PPIL1, PPIL2, PPIL3, PRKRA, PRPF19, PRPF4, PRPF8, PSIP1, RBBP7, RBM26, RNGTT, RPS8, RUVBL1, S100A8, S100A9, SF3A3, SMC2, SMNDC1, SNRNP40, SNRPA, SNU13, SRPK2, SRSF9, THOC1, THOC3, THOC5, TOP1MT, TPX2, WBP11, WTAP, YBX3
